Gene lists read by software from the paper's tables and supplementary files (Rummagene). Names were converted to human gene symbols, whatever the organism studied; row order is not kept.

Genes (74): PINK1, PIK3CA, FLT3, TF, CP, ALOX5, RB1, LOX, HSPA5, FH, PRKCA, BID, PEBP1, SLC39A14, HMOX1, NCOA4, CARS1, PCBP2, ITGA6, MT1G, GCLC, GCLM, TMBIM4, ACSL3, STAT3, DPP4, ACSL1, GLS2, CFTR, PCBP1, GOT1, NFE2L2, MAP1LC3B, MAPK1, SLC39A8, ITGB4, SLC7A5, ALOX15, KEAP1, ATG7, SAT1, ATG5, SLC7A11, GSS, NFS1, SLC11A2, FADS2, GPX4, EGLN1, MAPK14, SLC15A1, PRNP, RPL8, ACACA, ACSL6, CDKN2A, PHKG2, CAV1, HSF1, TFRC, ACSL4, BECN1, CHAC1, EGFR, SLC3A2, PTGS2, SOCS1, SCD, ENPP2, DNM1L, CDO1, MDM2, MUC1, ACSL5
Column: Table_1.xlsx-S2-Unnamed_1
Caption: Among them, only NCI, TCGA-LIHC, and ICGC-LIRI-JP datasets possessed completely clinical and prognosis information (**Table S1**)  Click here for additional data file

Genes (693): ADA2, NAA16, DLL4, CD207, UPK3A, P2RY10, CTPS1, CD151, GNAI1, DDX55, CCL13, CCR7, IL21R, DUSP6, PTGIR, HSPA4, CSE1L, KIR3DL2, GATM, C5orf15, CYP27B1, NUF2, TMBIM6, CSF1, DNAJC12, KIR2DL3, IL2RB, IL17A, PDE6C, ST3GAL6, COL3A1, PGF, FCRL5, SHANK3, BBS12, ATP5F1B, AKR7A3, LONRF3, RAB1A, METTL21A, CNPY4, XPO6, CRTC2, NIBAN3, CEACAM3, DLEU7, CDC5L, GREM1, CDA, C1GALT1C1, CFHR3, PRSS23, FTL, CPM, CD14, CD7, EXO1, GPRC5C, C2CD4B, COL1A1, HIVEP2, MICAL3, ISM2, PTGS2, IL10RB, IL4R, CHST15, PLXNA2, DBNL, UBASH3A, FGF18, PTPRB, CTSZ, TAGLN, GABARAP, NR4A3, ATP5F1A, MMP25, BLK, FCRL2, RAB27B, GRIN1, HS3ST1, BCL6, HAL, DLC1, CR2, CCL20, FCGR2A, CTSG, LCORL, CYP27A1, CAPZA1, ASB2, TACSTD2, LTC4S, DYNLL1, GSTA4, HRH1, AIF1, CD70, MMP12, TAGAP, GPR25, EIF1, CHST12, HECW2, CD96, SLC25A37, NOTCH3, SIGLEC8, EVI5, CMA1, FCGR1A, FBXO30, CCL26, KNTC1, MPL, NCAM1, DDX17, TEX264, PQBP1, BMX, LRP1, DAB2, DCAF12, BIRC3, IKZF1, KIF11, SH2D6, FPR2, NFATC2IP, LGALS1, EGR3, ATP6V1A, LMNB1, CD3D, IL17C, CD86, FCAR, SKAP1, ALDH9A1, ALDH3A2, ALCAM, CD1D, HLA-DQA2, MMRN2, MSRB1, MYL6B, MAK, GAB3, CSF2RA, SELE, YBX2, SDCBP, MARCKSL1, CFL1, CXCL1, IGF1, EMCN, COL23A1, ABTB1, CTBS, MARCO, SLAMF9, HELLS, PALMD, CD36, SERTAD2, ATIC, F12, STAP1, AMT, APOBEC3A, ABCB1, FURIN, ANXA5, CFP, COL5A3, SIT1, PDE4B, CSNK2A2, NPL, CALD1, SPP1, GPSM3, KDR, CD40, CYTH1, ADAMTS12, SHE, ASGR2, TNIP2, BCL11B, ROBO4, CCR2, BCL6B, IL17RC, ANK1, CHRM3, HSPB6, ESAM, FRMD4A, RETREG1, RBMS3, CENPF, CLIC3, NCR1, C1orf54, KDM4C, SIGLEC9, NRP2, CD300LB, PNOC, CTSS, ILDR1, SELL, PELO, IARS1, CRYBB1, EIF3M, TMED2, CD6, TIE1, MNDA, TNFRSF17, HAVCR1, EXOC6, RPS7, TRAF3IP2, SIGLEC10, GPX1, IL18BP, TNFRSF6B, CD53, FGF2, MICA, PSAP, L1CAM, HLA-DQA1, PROK2, TEK, CDHR1, BASP1, DUSP2, CD72, PDCD6, FABP5, CD180, COL6A2, LILRA5, KRT86, ADAMTS3, CLTB, HSD11B1, FUCA1, IL32, LST1, KLRG1, CCL1, CARD8, ENG, PTGER2, CDH2, GNG7, MS4A2, HSPA6, DRC2, SIRPA, AKNA, CAMTA1, GZMK, AHCYL1, CD48, DAZAP2, AXL, B3GALNT1, RCSD1, BCL2, GPR65, MBP, HDC, FCRL1, GPR137B, KIR2DL2, PDIA4, HIGD1A, FCRLA, B3GALT2, TIMM13, DAPK1, KLHL21, CETN3, TBX21, LAMP3, ENTPD5, MGAM, ZEB2, FST, CD302, IDH3A, IVNS1ABP, CPA3, IFT80, EDN1, CNR2, PIK3IP1, CD3G, DUSP14, FOSB, CD300LF, PEAR1, HLA-E, CCNA1, LIPA, CCL23, GRB2, CD109, MPZL1, FUT5, IGSF6, HDGFL2, PTRH2, TYRO3, CXCR1, DHFR, LCK, ACVRL1, MINPP1, COL6A1, ALOX15, FCGR3A, KLHL7, CREB3L4, THBD, S100A9, GNLY, CLEC4C, RNF125, MDH1, TNFRSF10C, KIR2DS5, CD83, UBD, ARL1, VNN2, TXNIP, VWF, NUCB2, HLA-DOB, GATA3, TMPRSS3, TSLP, HOXA1, ACP5, P2RX5, TREML1, CXCR2, CD209, S100A4, HHIP, CEACAM8, THUMPD2, CSTA, RDX, FOXP3, ASGR1, GZMH, ADGRE3, PDCD1, SPCS3, TOGARAM2, MMP15, SRA1, MMRN1, MAGED1, HEY1, OGT, IL12A, DAXX, OSBPL1A, KIR2DL1, CCNB1, RALB, FPR1, GFPT2, DPP4, SAV1, P2RY14, GREM2, ENC1, CCL18, CLEC5A, ATP5MG, CDC25C, WNT5B, FUT4, PDPN, ESCO2, GEMIN6, CSF1R, FN1, GMPR, C1QB, GIPR, VNN1, IL17RE, CCL3L3, LAIR2, CCL4, ERBB3, PORCN, ITGA2B, VEPH1, PSAT1, IRAG2, UPP1, CREB5, C1QC, S100A12, IGFBP5, ADRM1, BTN3A2, C5AR2, KLRC1, INPP5F, SAMSN1, IL23A, STAC, FADD, CCL5, CD101, TNFRSF1A, IRF1, CSF3R, DYRK2, CNPY3, CD8A, STEAP4, TIGIT, HTR2B, RYR1, TNFSF14, CD3E, RRP12, COX7A2L, ITK, KRT80, IL5RA, KANK2, KIRREL3, ALDH1A2, ITGAM, ITGB4, CLEC7A, CRTAM, CSF2, PARVG, SELP, TRAF1, BCL2L1, NKG7, DAPK2, RAE1, CD52, CD27, EIF4A1, COL4A4, CD2, DIPK2B, FES, BTNL8, KIR2DS2, PLA2G4A, DGKH, ETS1, RPS24, CDK5, AIM2, CASP5, F11R, SP100, GATA2, ADGRE1, CDH3, RETNLB, FAM124B, RGS1, IGF2, GPR27, CD69, IL17F, RPS9, ITGA4, CD37, SIGLEC7, CEBPA, FSTL1, ITIH2, GPR18, ACTR3, ARHGAP25, HDAC9, HS2ST1, FCRL3, FZD2, GPT2, AKT3, NRP1, GBP3, CCDC88A, ZAP70, KIR2DS1, EMP1, CD4, EMP3, ITGA9, AHCYL2, FCGR2C, RNF141, CBX6, ABCA1, FFAR2, GZMA, HUNK, IL26, NCF1, CCL3L1, SLC35B3, CLEC9A, PAMR1, KIR2DS4, FRAT2, DCN, TRAT1, LDB3, CLEC17A, ICAM2, GLS2, CSRP2, SYNM, CCR9, TLR8, STAB1, MFAP3L, ABAT, RAB38, KRT23, GASK1B, VCAM1, SLA, PRC1, NOS2, BTN2A2, ATP6V1B2, C2CD4A, FCN1, CDH5, ADAM28, CD33, CD79B, NME8, MAN1B1, MMD, CLEC1A, ADAM8, FCGR2B, AMPD2, TREML4, LGMN, MOCOS, C1orf162, RNASE3, RRAGD, RTKN2, ESM1, MRC1, MYCT1, LAMC1, RGS16, CYBB, RPL37A, CDK5R1, FERMT3, SPIB, CLIC2, CCL21, PHLDA1, PKD2L2, CAPG, KIR3DL1, PHRF1, SLC6A4, SH3KBP1, PTGES2, AHSA1, SLC7A7, PILRA, SIGLEC5, MS4A6A, CD59, MAPK7, PRDX1, HVCN1, CA2, ST8SIA4, SEC14L1, AQP9, INKA2, LAMP2, OFD1, BST1, CD84, HK3, DACH1, RHOA, MS4A1, BMP6, RUBCN, PNPLA6, CLEC4A, S100A8, KLRF1, PLEK, ACTG1, CCL14, ICAM3, LRRC32, CDC7, CD22, TREM2, CLEC14A, ITGAL, TREM1, FASLG, TCL1A, BRIP1, DOC2B, PDCD1LG2, LRRC42, ABCD1, ACADM, LILRB5, CTSD, B3GAT1, APLN, TNFAIP2, SLC15A3, DEPDC5, SMCO4, FZR1, CXCR4, MLST8, SNURF, BACH2, CREB1, CLEC10A, DPYD, ZCCHC2, IL17RA, CSTB, CXCR6, HNMT, RAET1E, IL3RA, DAB1, GPR183, CD38, CD47, ARHGAP15, PTGDR2, BIRC5, ANKRD22, MICB, CNR1, PLAU, BST2, NCR2, CD19, CD200, RNASE2, PSMC4, SLC18A2, CCT6B, CRTC3, FABP1, MC5R, ELMOD3, CYRIA, METRNL, FOSL1, ADGRL4, CD68
Column: Table_1.xlsx-S3-Supplementary_Table_S3_The_gene_sets_used_in_this_work_for_marking_each_TME_infiltration_cell_type
Caption: Among them, only NCI, TCGA-LIHC, and ICGC-LIRI-JP datasets possessed completely clinical and prognosis information (**Table S1**)  Click here for additional data file

Paper: PMC7961086
